Paper: PMC6699745
Gene lists read by software from the paper's tables and supplementary files (Rummagene). Names were converted to human gene symbols, whatever the organism studied; row order is not kept.

Column: v1.xml-Table_1-Target
Genes (7): MYCN, MET, IGF1R, KDR, CPT1A, FGFR4, PDGFRB
